Paper: PMC4364960
Gene lists read by software from the paper's tables and supplementary files (Rummagene). Names were converted to human gene symbols, whatever the organism studied; row order is not kept.

Column: pone.0119844.s002.docx-0-mRNA
Caption: cytokine mRNAs were performed as previously described [15, 17]. Primer sequences are listed in **S1 Table**  Primers used for PRRs and cytokine amplification by real-time PCR analysis(DOCX)  Click here for additional data file
Genes (13): IFIH1, IL18, IL6, NLRC4, NLRP1, NOD1, NOD2, RIGI, TLR2, TLR4, TLR7, TLR8, TLR9
